Paper: PMC6503013
Source: Rummagene, which extracts columns of genes from supplementary tables. Genes are given as human symbols even where the study used another organism, and not in the table's order.

Column: MGG3-7-e574.nxml--Gene
Caption: Blang without adjustment, the number of significantly different variants in the Blang population was **2**  Significant VIP variants in the Blangs compared with the 11 populations after Bonferroni's multiple adjustmentCEUABCB1ADH1AADH1BADRB1ADRB2AHRALDH1A1ANKK1COMTCYP2A6CYP2B6CYP2C19CYP2C9CYP2D6CYP3A4CYP3A5DPYDDRD2GSTP1HMGCRKCNH2MTHFRNQO1NR1I2P2RY1P2RY12PTGISPTGS2SCN5ASLC19A1SLCO1B1SULT1A1TPMTTSUGT1A1VDRVKORC1
Genes (36): MTHFR SULT1A1 CYP2A6 DPYD ADRB1 COMT CYP2B6 PTGIS CYP3A5 CYP3A4 ALDH1A1 HMGCR TPMT P2RY12 NQO1 ADH1B AHR ADRB2 CYP2C9 SLCO1B1 ANKK1 KCNH2 GSTP1 VDR CYP2C19 DRD2 PTGS2 SLC19A1 CYP2D6 UGT1A1 ADH1A VKORC1 ABCB1 SCN5A P2RY1 NR1I2
